Paper: PMC9289132
Source: Rummagene, which extracts columns of genes from supplementary tables. Genes are given as human symbols even where the study used another organism, and not in the table's order.

Column: Table1.XLSX-Sheet1-List_of_immune_metagenes
Caption: Click here for additional data file
Genes (767): ABAT, ABCA1, ABCB1, ABCD1, ABHD3, ABTB1, ACADM, ACAP1, ACP5, ACTG1, ACTN4, ACTR3, ADA2, ADAM12, ADAM28, ADAM8, ADAMTS12, ADAMTS3, ADCY9, ADGRE1, ADGRE3, ADRM1, AHCYL1, AHCYL2, AHNAK, AHSA1, AICDA, AIF1, AIM2, AKNA, AKR7A3, AKT3, ALCAM, ALDH1A2, ALDH3A2, ALDH9A1, ALOX15, AMPD2, AMT, ANK1, ANKRD22, ANXA5, APOBEC3A, APOL3, AQP3, AQP9, ARHGAP10, ARHGAP15, ARHGAP25, ARL1, ASB2, ASGR1, ASGR2, ATIC, ATM, ATP10D, ATP5F1A, ATP5F1B, ATP5MG, ATP6V1A, ATP6V1B2, AXL, B3GALNT1, B3GALT2, B3GAT1, BACH2, BASP1, BBS12, BCL11B, BCL2, BCL2L1, BCL6, BIRC3, BIRC5, BLK, BMI1, BRIP1, BST1, BST2, BTN2A2, BTN3A2, BTNL8, BZW2, C1GALT1C1, C1QB, C1QC, C1orf162, C1orf54, C2CD4A, C2CD4B, C3AR1, C5AR2, C5orf15, CA2, CALD1, CAMTA1, CAPG, CAPZA1, CARD8, CASP3, CASP5, CASQ1, CAVIN2, CBX6, CCDC88A, CCL1, CCL13, CCL14, CCL18, CCL20, CCL21, CCL23, CCL26, CCL3L1, CCL3L3, CCL4, CCL5, CCNA1, CCNA2, CCNB1, CCR2, CCR5, CCR7, CCR9, CCT6B, CD101, CD109, CD14, CD151, CD160, CD180, CD19, CD1D, CD2, CD200, CD207, CD209, CD22, CD27, CD300E, CD300LB, CD300LF, CD302, CD33, CD36, CD37, CD38, CD3D, CD3E, CD3G, CD4, CD40, CD47, CD48, CD52, CD53, CD55, CD59, CD6, CD63, CD68, CD69, CD7, CD70, CD72, CD79B, CD83, CD84, CD86, CD8A, CD96, CDA, CDC25C, CDC5L, CDC7, CDH2, CDH3, CDHR1, CDK5, CDK5R1, CDKN3, CEACAM3, CEACAM8, CEBPA, CENPF, CETN3, CFHR3, CFL1, CFLAR, CFP, CHRM3, CHST12, CHST15, CLCN5, CLEC10A, CLEC17A, CLEC1A, CLEC4A, CLEC4C, CLEC5A, CLEC7A, CLEC9A, CLIC2, CLIC3, CLTB, CMA1, CMKLR1, CNPY3, CNPY4, CNR1, CNR2, COL23A1, COL4A1, COL4A4, COL5A3, COX7A2L, CPA3, CPM, CR2, CREB1, CREB3L4, CREB5, CRTAM, CRTC2, CRTC3, CRYBB1, CSE1L, CSF1, CSF1R, CSF2, CSF2RA, CSF3R, CSNK2A2, CSRP2, CSTA, CSTB, CTBS, CTPS1, CTSD, CTSG, CTSS, CTSZ, CXCL1, CXCR1, CXCR2, CXCR4, CXCR6, CYBB, CYLD, CYP27A1, CYP27B1, CYRIA, CYTH1, DAB1, DAB2, DACH1, DAPK1, DAPK2, DAPP1, DARS1, DAXX, DAZAP2, DBNL, DCAF12, DDX17, DDX55, DEPDC5, DGKH, DHFR, DLC1, DLEU7, DLL4, DNAJC12, DOC2B, DOCK9, DPP4, DPYD, DRC2, DUSP14, DUSP2, DUSP6, DYNLL1, DYRK2, EGR3, EIF1, EIF3M, EIF4A1, ELMO2, ELMOD3, EMP1, EMP3, ENC1, ENG, ENPP1, ENTPD5, ERBB3, ESCO2, ETS1, EVI5, EXO1, EXOC6, EXOSC9, EZH2, F11R, F12, F13A1, FABP1, FABP5, FADD, FASLG, FBXO30, FCAR, FCER1A, FCER1G, FCGR1A, FCGR2A, FCGR2B, FCGR2C, FCGR3A, FCGR3B, FCN1, FCRL1, FCRL2, FCRL3, FCRL4, FCRL5, FCRL6, FCRLA, FERMT3, FES, FFAR2, FGF18, FGF2, FGF7, FKBP4, FLT3LG, FN1, FOSB, FOSL1, FOXP3, FPR1, FPR2, FRAT2, FRMD4A, FST, FSTL1, FTL, FUCA1, FURIN, FUT4, FUT5, FYN, FZD2, FZR1, GAB3, GABARAP, GASK1B, GATA2, GATA3, GATM, GBP3, GDE1, GEMIN6, GFPT2, GIPR, GLIPR1, GLS2, GLUD1, GM2A, GMPR, GNAI1, GNG7, GNLY, GPR137B, GPR18, GPR183, GPR25, GPR27, GPR65, GPRC5C, GPSM3, GPT2, GPX1, GRB2, GREM2, GRIN1, GSS, GSTA4, GUSB, GZMA, GZMH, GZMK, GZMM, HAL, HAPLN3, HAVCR1, HDAC9, HDC, HDGFL2, HELLS, HEY1, HIGD1A, HIVEP2, HK3, HLA-DMB, HLA-DOB, HLA-DPA1, HLA-DPB1, HLA-DQA1, HLA-DQA2, HLA-E, HNMT, HOXA1, HRH1, HS2ST1, HS3ST1, HSD11B1, HSPA4, HSPA6, HSPB6, HTR2B, HUNK, HVCN1, IARS1, ICAM2, ICAM3, IDH3A, IFI16, IFITM2, IFT80, IGF1, IGF2, IGFBP5, IGSF6, IKZF1, IL10RB, IL12A, IL17A, IL17C, IL17F, IL17RA, IL17RC, IL17RE, IL18BP, IL1RN, IL21R, IL23A, IL26, IL2RB, IL32, IL34, IL3RA, IL4R, IL5RA, ILDR1, INKA2, INPP5F, IRAG2, IRF1, ISM2, ITGA2B, ITGA4, ITGA9, ITGAL, ITGAM, ITGB1, ITGB2, ITGB4, ITIH2, ITK, IVNS1ABP, KANK2, KDM4C, KIF11, KIR2DL1, KIR2DL2, KIR2DL3, KIR2DS1, KIR2DS2, KIR2DS4, KIR2DS5, KIR3DL1, KIR3DL2, KIRREL3, KLF5, KLHL21, KLHL7, KLRC1, KLRF1, KLRG1, KNTC1, KRT23, KRT80, KRT86, L1CAM, LAIR2, LAMC1, LAMP2, LAMP3, LCK, LCORL, LDB3, LGALS1, LGMN, LILRA5, LILRB5, LIME1, LIPA, LMNB1, LONRF3, LRP1, LRRC32, LRRC42, LSP1, LST1, LTC4S, LTK, MAGED1, MAK, MAN1B1, MAPK7, MARCKSL1, MARCO, MBP, MC5R, MDH1, METRNL, METTL21A, MFAP3L, MGAM, MICA, MICAL3, MICB, MINPP1, MLST8, MMD, MMP12, MMP15, MMP25, MNDA, MOCOS, MPL, MPZL1, MRC1, MS4A1, MS4A2, MS4A6A, MSRB1, MYC, MYL6B, NAA16, NCAM1, NCF1, NCOA4, NCR1, NCR2, NDUFB9, NEFL, NFATC2IP, NFKBIA, NIBAN3, NKG7, NME8, NOL11, NOS2, NOTCH3, NPL, NR4A3, NRP1, NRP2, NTRK1, NUCB2, NUF2, OFD1, OGT, OSBPL1A, P2RX5, P2RY10, P2RY14, PARVG, PDCD1, PDCD1LG2, PDCD6, PDE4B, PDE6C, PDGFRL, PDIA4, PDPN, PELO, PGGHG, PHLDA1, PHRF1, PIK3IP1, PILRA, PKD2L2, PKM, PLA2G4A, PLAU, PLEK, PNOC, PNPLA6, PORCN, PQBP1, PRC1, PRDX1, PROK2, PRSS23, PSAP, PSAT1, PSMC4, PTGDR2, PTGER2, PTGES2, PTGIR, PTGS1, PTGS2, PTRH2, RAB1A, RAB27B, RAB38, RAE1, RAET1E, RALB, RARA, RBMS3, RCSD1, RDX, REPS1, RETNLB, RETREG1, RGS1, RGS16, RHOA, RNASE2, RNASE3, RNF125, RNF128, RNF141, RPL37A, RPS24, RPS7, RPS9, RRAGD, RRP12, RTKN2, RUBCN, RUNX2, RYR1, S100A12, S100A4, S100A8, S100A9, SAMSN1, SAV1, SCG2, SDCBP, SEC14L1, SELE, SELL, SELP, SERTAD2, SETD7, SFXN3, SH2D6, SH3KBP1, SIGLEC1, SIGLEC10, SIGLEC14, SIGLEC5, SIGLEC6, SIGLEC7, SIGLEC8, SIGLEC9, SIK1, SIRPA, SIRPG, SIT1, SKAP1, SLA, SLAMF9, SLC15A3, SLC18A2, SLC25A37, SLC35B3, SLC6A4, SLC7A7, SMAD4, SMCO4, SNURF, SORL1, SOX5, SP100, SPCS3, SPIB, SPP1, SRA1, ST3GAL6, ST8SIA4, STAB1, STAC, STAP1, STAT5A, STAT5B, STEAP4, STX4, SYNM, TACSTD2, TAGAP, TAL1, TBX21, TCL1A, TEX264, TFEC, THBD, THUMPD2, TIGIT, TIMM13, TIPIN, TLR8, TLR9, TMBIM6, TMED2, TMPRSS3, TNFAIP2, TNFRSF10C, TNFRSF11A, TNFRSF17, TNFRSF1A, TNFRSF6B, TNFSF14, TNIP2, TOGARAM2, TOX4, TPK1, TRADD, TRAF1, TRAF3IP2, TRAT1, TREM1, TREM2, TREML1, TREML4, TRIB2, TSLP, TXNIP, TYRO3, UBA52, UBASH3A, UBD, ULBP1, UPK3A, UPP1, UQCRB, USP9Y, VCAM1, VIM, VNN1, VNN2, WIPF1, WNT5B, XPO6, XRCC6, YBX2, ZAP70, ZCCHC2, ZCRB1, ZEB2
